Paper: PMC8061995
Source: Rummagene, which extracts columns of genes from supplementary tables. Genes are given as human symbols even where the study used another organism, and not in the table's order.

Column: ppat.1009500.s010.xlsx-Fig_8B-Unnamed_4
Caption: numerical values that were used to generate graphs are available in the Supporting Information (**S1 Data**)  Numerical values used to generate graphs.(XLSX)  Click here for additional data file
Genes (14): TMPRSS11B TMPRSS4 TMPRSS9 TMPRSS11E TMPRSS15 TMPRSS3 TMPRSS2 TMPRSS11D TMPRSS11F TMPRSS6 TMPRSS5 TMPRSS11A TMPRSS12 TMPRSS7
